Gene lists read by software from the paper's tables and supplementary files (Rummagene). Names were converted to human gene symbols, whatever the organism studied; row order is not kept.

Genes (19): BST2, TRIM22, RSAD2, APOBEC3C, IFI16, IL12RB1, IL12RB2, CDKN1A, APOBEC3D, APOBEC3A, APOBEC3B, ZWINT, TREX1, APOBEC2, SLFN11, APOBEC3G, APOBEC3F, SERINC3, SERINC5
Column: Table_1.XLSX-Supp_Table_1-external_gene_name
Caption: Click here for additional data file

Paper: PMC5662875
